Source: Rummagene, which extracts columns of genes from supplementary tables. Genes are given as human symbols even where the study used another organism, and not in the table's order.

Genes (68): ABCB1 AHR AKR1A1 AKR1B1 AKT1 ALOX5 APP AR BACE1 BAX BCL2 CA1 CA2 CASP3 CCNB1 CDK5 CFTR CYP19A1 CYP1A1 CYP3A4 DPP4 EGFR ESR1 ESR2 F2 GLO1 GSK3B GSTM1 HMOX1 HSP90AA1 ICAM1 IGF1R INSR JUN KDR MAPK8 MAPT MET MMP1 MMP12 MMP13 MMP2 MMP3 MMP9 MPO NOS2 NOS3 NOX4 PARP1 PGR PIK3CG PIK3R1 PPARG PRKACA PTGS1 PTGS2 PTK2 RELA SLPI SRC STAT1 SYK TERT TNF TTR TYR VCAM1 XDH
Column: ECAM2022-6741995.nxml--Gene
Caption: key targets, we adopted molecular docking using AutoDock Vina to predict their docking interactions. **Table 4**  Molecular interactions of key targets and KPAKT1TNFSRCCASP3JUN

Genes (28): AKT1 APP AR CASP3 EGFR ESR1 GSK3B HMOX1 HSP90AA1 ICAM1 IGF1R JUN KDR MAPK8 MMP2 MMP9 MPO NOS3 PGR PIK3R1 PPARG PTGS2 PTK2 RELA SRC STAT1 TNF VCAM1
Column: ECAM2022-6741995.nxml--Core_targets
Caption: key targets, we adopted molecular docking using AutoDock Vina to predict their docking interactions. **Table 4**  Molecular interactions of key targets and KPAKT1TNFSRCCASP3JUN

Genes (5): AKT1 CASP3 JUN SRC TNF
Column: ECAM2022-6741995.nxml--Target
Caption: key targets, we adopted molecular docking using AutoDock Vina to predict their docking interactions. **Table 4**  Molecular interactions of key targets and KPAKT1TNFSRCCASP3JUN

Genes (51): ACHE ADRA1B AHR AHSA1 AKT1 ALOX5 AR BAX BCL2 CALM1 CASP3 CHRM1 CHRM2 CYP1A1 CYP1B1 CYP3A4 DPP4 F2 F7 GABRA1 GABRA2 HAS2 HMOX1 HSP90AA1 ICAM1 IKBKB JUN MAPK8 MMP1 NCOA2 NOS2 NOS3 NR1I2 NR1I3 PGR PIK3CG PPARG PRKACA PRSS1 PSMD3 PTGS1 PTGS2 RELA SELE SLC2A4 SLC6A2 STAT1 TNF TOP2A VCAM1 XDH
Column: 6741995.f1.docx-1-Gene_symbol
Caption: Supplementary Table S1: the structure of kaempferol. Supplementary Table S2: targets of kaempferol  Click here for additional data file

Genes (51): ABCB1 ABCC1 ABCG2 ADORA1 ADORA2A AKR1B1 AKR1B10 AKR1C3 ALOX12 ALOX15 ARG1 CA12 CA2 CA4 CA7 CCNB1 CCNB2 CCNB3 CDK1 CDK2 CDK5 CDK5R1 CDK6 CYP19A1 DAPK1 DIO1 ESR2 ESRRA FLT3 GLO1 GPR35 GSK3B GSTM1 GSTM2 HSD17B1 HSD17B2 INSR MAOA MMP2 MMP9 MPG NOX4 PPP3CA PTPRS SLC22A12 SLPI SYK TNKS TNKS2 TTR TYR
Column: 6741995.f1.docx-1-Gene_symbol_1
Caption: Supplementary Table S1: the structure of kaempferol. Supplementary Table S2: targets of kaempferol  Click here for additional data file

Genes (50): AKR1A1 AKR1C1 AKR1C2 AKR1C4 ALK AMY1A APP AURKB AVPR2 AXL BACE1 CA1 CA13 CA14 CA3 CA5A CA6 CA9 CAMK2B CD38 CFTR CSNK2A1 CXCR1 DRD4 EGFR ESR1 GRK6 IGF1R KDR MAPT MET MMP12 MMP13 MMP3 MPO NEK2 NEK6 NUAK1 PARP1 PFKFB3 PIK3R1 PIM1 PKN1 PLA2G1B PLK1 PTK2 PYGL SRC TERT TOP1
Column: 6741995.f1.docx-1-Gene_symbol_2
Caption: Supplementary Table S1: the structure of kaempferol. Supplementary Table S2: targets of kaempferol  Click here for additional data file

Paper: PMC8831051
